Gene lists read by software from the paper's tables and supplementary files (Rummagene). Names were converted to human gene symbols, whatever the organism studied; row order is not kept.

Genes (84): ADAM12 ALDH2 ALDOC ALPK1 APBA2 ATG2B ATP8A1 BCL2A1 BCL6 BIRC3 C3 CCDC71L CPT1A CYLD DENND3 DPYSL3 EEPD1 EGLN3 ELL3 FMNL3 FNBP1 FYTTD1 HLA-DQB2 IFRD2 IGSF9 IL21R ITGAX ITPKB KIF26B KLHL6 KLHL8 LCMT2 LMO2 LRRC15 LY75 LYZ MARCKSL1 MME MMP9 MS4A4A MYBL1 NEK6 NFXL1 NHERF4 NLRP11 NPEPL1 NR3C1 PAG1 PALD1 PASK PDK1 PDK4 PDPN PEA15 PKHD1L1 PSIP1 PSMB7 PTGS1 PTK2 PXK RAB3GAP2 RAP2A RIOX2 S1PR1 S1PR2 SCRG1 SEL1L3 SERPINA9 SHISA8 SLAMF1 SLC5A12 SLIT2 SSTR2 SULF1 TASOR2 TIMP1 TNFRSF9 TOX TRA UCK2 USP12 WDR91 ZCCHC18 ZCCHC7
Column: 12885_2020_7492_MOESM2_ESM.xlsx-Supplementary_Table_2-Gene_Symbol
Caption: survival predictability using expression data of those genes associated with overall survival (Supplementary Table **1**)  Additional file 2 : Supplementary Table 1. List of the probes associated with overall survival using univariate cox regression. Only those probes with FDR < 0.1 are shown. Supplementary Table 2. Microarray probes included in the GEP_0.1 gene expression pattern. Supplementary Table 3. Importance of the different variables in the best random forest model after variable pruning

Paper: PMC7579992
